Paper: PMC4581412
Gene lists read by software from the paper's tables and supplementary files (Rummagene). Names were converted to human gene symbols, whatever the organism studied; row order is not kept.

Column: 12881_2015_232_MOESM1_ESM.docx-0-Gene
Genes (14): SLC26A4 COCH MYO15A CDH23 GJB2 TECTA KCNQ4 OTOF WFS1 TMPRSS3 TMIE PJVK TRIOBP TMC1
